Paper: PMC3371691
Source: Rummagene, which extracts columns of genes from supplementary tables. Genes are given as human symbols even where the study used another organism, and not in the table's order.

Column: IJBM2012-926059.nxml--Dermal_stem_cell
Genes (8): PPARA NT5E CD44 CSPG4 FGF2 THY1 PDGFRB ALCAM
